Gene lists read by software from the paper's tables and supplementary files (Rummagene). Names were converted to human gene symbols, whatever the organism studied; row order is not kept.

Genes (8): CS, G6PC1, GK, PCK2, SIRT4, SIRT6, SLC2A2, SLC2A4
Column: 12906_2017_Article_1839.nxml--Unnamed_0
Caption: v2.3 (Applied Biosystems, Foster City, CA, USA). The primer sequences are listed in Table **1**  Primers for quantitative real-time polymerase chain reaction analysisG6PasePEPCKLGPGSCPT1αMCADGKCSSIRT4SIRT6GLUT2GLUT4

Paper: PMC5492680
